Paper: PMC8187437
Source: Rummagene, which extracts columns of genes from supplementary tables. Genes are given as human symbols even where the study used another organism, and not in the table's order.

Column: 41439_2021_154_MOESM1_ESM.xlsx-TableS6-TableS6_Gene-based_CNV_association_test_of_the_HCC_patients
Caption: p-value = 1.62 × 10−3 were significantly associated with the HBV patient-unique genes (Table **S1**)  TableS
Genes (25): ARHGEF2, CAMKK2, CNTN6, DPP6, FBXO25, FMNL2, FOXN3, IFT80, KPNA4, P2RY2, RIT1, RXFP4, SIPA1L3, SMC4, SNX29, SSR2, SYNM, SYT11, TMEM131, TMEM196, TRIM59, TTC23, ZAP70, ZNF596, ZNF92

Column: 41439_2021_154_MOESM1_ESM.xlsx-TableS7-TableS7_Gene-based_CNV_association_test_of_the_LC_patients
Caption: p-value = 1.62 × 10−3 were significantly associated with the HBV patient-unique genes (Table **S1**)  TableS
Genes (41): ADNP2, ATP9B, BCAR3, BMAL2, CCDC66, CHRM3, CLMN, CNTLN, COLEC10, CTDP1, ENPP2, FNDC8, GAB4, GPATCH2L, HSBP1L1, KCNG2, MAL2, NFATC1, NLE1, NRXN3, NTS, NUDT19, OR2J2, PARD6G, PCDH7, PPFIBP1, PTGDR, PTGER2, RAD51D, RASSF9, RBFA, SMAP1, SMCO2, STK38L, SYNDIG1L, TAF2, TDRD12, TNFRSF11B, TXNL4A, UNC45B, XKR3

Column: 41439_2021_154_MOESM1_ESM.xlsx-TableS8-TableS8_Gene-based_CNV_association_test_of_the_ASC_CH_patients
Caption: p-value = 1.62 × 10−3 were significantly associated with the HBV patient-unique genes (Table **S1**)  TableS
Genes (11): CAMKK2, CFL2, CNTN6, FRMD4B, GRIK2, LPAR1, LPIN1, MAL2, NKAIN3, NPHP4, RAD18

Column: 41439_2021_Article_154.nxml--Unnamed_0
Caption: (CNTN6) gene for all cutoffs (adjusted p-value < 0.05) (Fig. 3 and S1, Table **2**)  Gene-based CNV association test of the HBV patientsGeneSYT11RIT1SCARNA4RXFP4ARHGEF2SSR2ZAP70TMEM131CNTN6GRIK2DPP6MAL2CAMKK2SNX29
Genes (13): ARHGEF2, CAMKK2, CNTN6, DPP6, GRIK2, MAL2, RIT1, RXFP4, SNX29, SSR2, SYT11, TMEM131, ZAP70
